Paper: PMC12107748
Gene lists read by software from the paper's tables and supplementary files (Rummagene). Names were converted to human gene symbols, whatever the organism studied; row order is not kept.

Column: 13046_2025_3419_MOESM1_ESM.pdf-4-Name
Genes (7): CD68 CSF1 GAPDH IL10 IL6 TGFB1 TNF
